Paper: PMC6929677
Source: Rummagene, which extracts columns of genes from supplementary tables. Genes are given as human symbols even where the study used another organism, and not in the table's order.

Column: NIHMS1545815-supplement-Table_S2.xlsx-COMPARE_correlation_score-Host_Factor
Caption: suppressors of FLUAV infection on the basis of their strong correlation scores (Figure 1D; **Table S2**)
Genes (56): QTGAL EPS8 PLAGL1 MREG ESYT2 UIMC1 PARP8 BASP1 CDH17 DIP2B MYL6 MUTYH STIMATE ERBB3 OAT SCRN3 PIK3CB SERBP1 PHACTR1 TBC1D16 MB21D2 FAM234A PYGB SLC25A24 PECR IFITM3 SOX13 IFITM1 CMTM8 TMEM87A IFITM2 LGALS3 GPD2 SPCS3 SAT1 SHTN1 KPNA3 KLHL24 PIR KCNJ6 ASAH1 TULP4 BHLHE41 RAP1B SYNCRIP GPM6B OTULIN NUS1 IPO5 ARFGEF2 WIPI1 BDNF RPL10 AP1S2 AIMP1 ST6GALNAC2
